Gene lists read by software from the paper's tables and supplementary files (Rummagene). Names were converted to human gene symbols, whatever the organism studied; row order is not kept.

Genes (5): TCF4, CD44, CCND1, SOX9, ACTB
Column: 13046_2019_1039_MOESM1_ESM.docx-0-Genes
Caption: plasmids, miRNAs, and siRNAs used in this study are listed in the Additional file **1**  Supplementary Materials and Methods. Figure S1. miR-190 increases tamoxifen sensitivity of breast cancer cells in vitro. Figure S2. Knockdown of SOX9 eliminates the effect of miR-190 depletion on tamoxifen sensitivity and stemness. Table S1. Primers used for RT-qPCR. (DOCX 1243 kb)

Paper: PMC6339391
